Paper: PMC4256163
Gene lists read by software from the paper's tables and supplementary files (Rummagene). Names were converted to human gene symbols, whatever the organism studied; row order is not kept.

Column: pone.0113632.s001.docx-18-Enzyme
Caption: (While Fig. 3 summarizes the major biotransformation pathways of zearalenone, zearalanol and related compounds, **Figure S1 in S1 Information**)  Details of parameter estimation and some additional results. (DOCX)  Click here for additional data file
Genes (13): CYP1A2, CYP3A4, UGT1A1, UGT1A10, UGT1A3, UGT1A4, UGT1A7, UGT1A8, UGT1A9, UGT2B15, UGT2B17, UGT2B4, UGT2B7
